Paper: PMC6036754 (part 4 of 6)
Gene lists read by software from the paper's tables and supplementary files (Rummagene). Names were converted to human gene symbols, whatever the organism studied; row order is not kept.

Column: ijbsv14p0833s1.xlsx-proliferative-promodule2
Caption: Table S1  Click here for additional data file
Genes (436): ABCA2, ABCA3, ABCC8, ACSF3, ACTA1, ACTL9, ACTRT2, ADAM11, ADCYAP1R1, ADGRL2, ADRB1, AGTR2, ALX4, ANAPC7, ANKRD31, AP3B2, ARHGAP20, ARHGAP28, ARHGAP29, ARR3, ARX, ASB11, ASB12, ASIC1, ASIC2, ASPG, ATG9B, ATOH7, ATP5MC2, B3GAT2, B3GNT4, BMPR1B, BPIFA1, BPIFA2, BSND, C14orf180, C20orf144, C22orf23, C5orf58, C8A, C9, C9orf50, CA6, CABP4, CACNB1, CACNG5, CACNG7, CALCA, CALML4, CALML6, CALN1, CALY, CAPN13, CARD14, CATSPERG, CATSPERZ, CBARP, CCAR2, CCDC127, CCDC196, CCDC38, CCL27, CD74, CD79B, CELA2A, CELA2B, CFAP210, CFAP47, CFAP61, CFAP97D1, CNGA4, COMMD8, COX6B2, COXFA4L2, CPO, CRACDL, CRISP1, CRYBA1, CRYBB1, CRYBB3, CRYGA, CSH2, CSMD1, CT47A1, CT47A10, CT47A11, CT47A2, CT47A3, CT47A4, CT47A5, CT47A6, CT47A7, CT47A8, CT47A9, CTRB1, CTRB2, CTRC, CTTN, CYP4F8, DAOA, DAPL1, DCD, DCST1, DDN, DDX53, DEFA5, DEFA6, DEFB104A, DEFB104B, DEFB119, DHX35, DIAPH1, DIPK1B, DKK4, DLEC1, DLG2, DMRT2, DMRTB1, DNAH10, DNAJC5G, DRC7, DRD4, DSE, DUSP15, DUSP21, DUX3, DUX5, DYNLT2, ECHDC1, EDA2R, EFCAB5, EFR3B, ELOA2, ELOVL3, EMILIN3, EMX1, ENHO, ENPP7, ENTPD2, EPHA6, ERFE, EXTL1, FABP6, FAM135B, FAM178B, FAM181A, FAM186B, FAM187B, FAM194C, FAM221B, FAM43B, FAM47B, FAM9C, FARP1, FFAR1, FGF14, FGF22, FGF8, FIBCD1, FNDC7, FOXR1, FRMD1, FRMD8, FTHL17, FZD9, G6PC1, GABRA2, GAL3ST2, GARIN1B, GARIN3, GARIN4, GBX2, GCAT, GCNT7, GDF15, GFI1B, GHRHR, GIP, GJD2, GJD4, GK2, GLRA2, GNG3, GPC1, GPR135, GPR26, GPR37L1, GPR63, GRIK4, GSC2, GSX1, GTSF1L, H1-1, HBE1, HBQ1, HCRTR2, HES7, HEXA, HIRA, HMGB4, HOXD12, HSPB9, HTR1B, HTR5A, IBSP, IFNB1, IL17B, ISM1, ISM2, IVD, KCNA1, KCNC4, KCNIP2, KCNJ18, KCNJ9, KCNK4, KCNV2, KCP, KDM4B, KHK, KIDINS220, KLF17, KLHL11, KLHL3, KPNA4, KRT74, KRT75, KRTAP4-12, KRTAP4-3, KRTAP7-1, LACRT, LCN1, LGALS13, LGI3, LHX9, LIX1, LMNTD1, LOC100129098, LPAR3, LRP1, LSAMP, LYRM1, LYZL4, MAJIN, MAP2K7, MARCHF11, MBLAC1, MIXL1, MLXIP, MRGPRX3, MROH2A, MRTFA, MRTFB, MSH2, MT3, MUC7, MYCBPAP, MYH13, MYL10, MYO3A, NACA2, NELL1, NFIX, NGB, NKAPL, NKPD1, NKX1-1, NKX6-1, NLRP12, NLRP4, NMRK2, NODAL, NOS1, NPAS1, NPPB, NRAP, NRXN2, NRXN3, NXPH4, OPN1SW, OPN5, OR1C1, OR1J4, OR1Q1, OR2J3, OR2M4, OR5H1, OVOL3, P2RX2, PADI3, PAX1, PEBP4, PER3, PGLYRP2, PGLYRP3, PHKG1, PHOX2A, PIRT, PKLR, PLA2G3, PLAC8L1, PLIN5, PLPPR3, PLXNA1, PMCH, POFUT2, POLR3B, POU3F3, POU3F4, POU4F3, PPP1R17, PPP1R2C, PPP2R2C, PRAMEF11, PRPS1L1, PRR14L, PRR23E, PSKH2, PTPN5, PTRH1, PUM3, PVALB, RAG2, RALGPS1, RANBP10, RASGRF1, RASL10A, RBBP9, RBFOX1, RBMY1A1, RBMY1B, RBMY1D, RBMY1E, RBMY1F, RBMY1J, RCBTB2, REDIC1, RFX2, RGS12, RGS22, RHBDL3, RNF208, RP2, RPGRIP1, RUBCN, SAXO1, SCN2B, SCP2D1, SDR9C7, SEL1L2, SEPTIN4, SERPINA7, SLC12A4, SLC22A8, SLC25A2, SLC26A1, SLC30A8, SLC9C2, SMCO1, SNTG1, SORBS2, SOST, SOX1, SOX3, SP5, SPAG8, SPANXC, SPATA21, SPATA25, SPATA31E1, SPINK2, SPMIP3, SPNS3, SPRED1, SRRM5, SRSF8, SRY, SSPN, ST8SIA2, SUMO4, SYT7, TACR3, TAF8, TCERG1L, TENM1, TENT5D, TFAP2B, TFCP2, TGIF2LY, THEM5, TMEM185A, TMEM253, TMEM270, TMEM31, TNK2, TNNI1, TP73, TPPP2, TRIM42, TRPC3, TSKS, TSPOAP1, TTBK2, TTC36, TTC9B, TTPA, TWIST2, ULBP3, USP2, USP26, USP27X, VENTX, VPS45, VSTM1, VWA3B, VWA5B1, VWA5B2, WDR38, WDR62, WIPI2, WNT3, WNT9B, XYLB, ZBTB37, ZNF135, ZNF324B, ZNF517, ZNF573, ZNF599, ZNF622, ZNF697, ZNF837, ZNF843, ZNF850, ZNRF4, ZSCAN5A

Column: ijbsv14p0833s1.xlsx-proliferative-promodule3
Caption: Table S1  Click here for additional data file
Genes (197): ADSL, ANLN, ANP32B, ANP32E, ARHGAP11A, ASF1B, ASPM, ATAD2, AUNIP, AURKA, AURKB, BARD1, BLM, BRCA1, BUB1, BUB1B, CCDC150, CCNA2, CCNB1, CCNF, CDC20, CDC25C, CDC45, CDC7, CDCA2, CDCA3, CDCA4, CDCA5, CDCA8, CDK1, CDKN3, CENPA, CENPE, CENPF, CENPK, CENPM, CENPN, CENPU, CENPW, CEP55, CHAF1A, CHEK1, CHST4, CIT, CKAP2L, CKS2, CPSF6, DDIAS, DDX55, DEPDC1, DEPDC1B, DLGAP5, DNA2, DNAJC9, DSN1, DTL, DUSP1, DUT, E2F7, ERCC6L, ESPL1, EXO1, EZH2, FANCE, FANCI, FBXO5, FEN1, FOXM1, GAR1, GSN, GTSE1, H2AX, H2AZ1, HASPIN, HELLS, HJURP, HMGB2, HMMR, HROB, IAH1, IQCN, KHDRBS1, KIF11, KIF14, KIF15, KIF18A, KIF18B, KIF20A, KIF20B, KIF22, KIF23, KIF2C, KIF4A, KIFC1, KNSTRN, KPNA2, LAPTM4A, MAD2L1, MASTL, MCM10, MCM2, MCM6, MELK, MKI67, MND1, MTFR2, MZT2A, MZT2B, NCAPD2, NCAPD3, NCAPG, NCAPH, NDC80, NDUFA12, NEK2, NIF3L1, NOL11, NUF2, NUP37, NUSAP1, OIP5, PARPBP, PBK, PCLAF, PIGW, PIMREG, PKMYT1, PLK1, PLK4, POC1A, POLA2, POLE2, PRC1, PRIM1, PSMC3IP, PSRC1, PTTG1, RACGAP1, RAD51AP1, RAD54B, RAD54L, RAN, RFC4, RFC5, RGS2, RNASEH2A, RUMY1, RUMY2, RUMY3, RUMY4, SACK1D, SARS2, SASS6, SERBP1, SGO2, SHCBP1, SKA1, SKA2, SMC2, SMC4, SNRPF, SNRPG, SPAG5, SPATA18, SPC24, SPC25, SSRP1, STIL, TACC3, TEAD4, TICRR, TIMELESS, TIPIN, TK1, TMPO, TOP2A, TPX2, TRIP13, TROAP, TTK, TUBA3C, TUBA3D, TUBB3, TUBB4B, TUBG1, UBE2C, UBE2S, UBE2T, UHRF1, UTP18, VRK1, VWA5A, WFDC2, YARS2, ZNF367, ZWILCH, ZWINT

Column: ijbsv14p0833s1.xlsx-proliferative-promodule4
Caption: Table S1  Click here for additional data file
Genes (163): ABHD2, ADD2, ADGRD1, AK5, ANKFN1, ANKRD33, ANKRD6, AP4S1, BEGAIN, CADM1, CAND2, CCNA1, CDKN1C, CECR2, CEP85, CEP95, CEP97, CFAP95, CHRNA1, CIMAP3, CLSTN2, CLTCL1, COLEC11, CPAMD8, CPEB1, CSMD2, CT55, CTAG1A, CTAG1B, CTAG2, CTCFL, CYP2E1, DDX25, DMRTC2, DPEP3, EAF2, EEF1A2, EFNB3, ELOVL4, EPS8, ERCC6, ESYT3, FAAP20, FAHD2B, FMN2, FTCD, FZD8, GAGE1, GAGE12C, GAGE12D, GAGE12E, GAGE12F, GAGE12G, GAGE12H, GAGE12I, GAGE12J, GAGE2A, GAGE2B, GAGE2C, GAGE2D, GAGE2E, GAGE4, GAGE5, GAGE6, GAGE7, GAGE8, GATA1, GCK, GMDS, GRAMD4, GTF2IRD2, HDGFL3, HHIP, HRK, HSD3B2, IHO1, IL17RC, ITIH5, KCTD15, KIF1A, KLHDC8A, KRABD4, LRCH4, LRRN1, LZIC, MEIOC, MINDY1, MMP13, MMP16, MMP23B, NCAN, NEFL, NETO1, NLGN4X, NUDT11, OOEP, PAGE1, PARP16, PASD1, PATE2, PAX2, PBX1, PBX2, PCDH19, PCSK1N, PDCL2, PGBD3, PGBD5, PITPNA, PLAAT1, PLEKHF1, PM20D1, PNLDC1, PRCC, PRRT3, PRSS50, PSG7, PSTK, PYGO2, RBM11, RCC1L, RIMKLB, RING1, RIOX2, RND2, RNF217, ROPN1B, RSPO4, RYR1, SAP25, SH3GL2, SHE, SIX2, SLC12A8, SLC13A4, SLC17A7, SOHLH1, SSX4, SSX4B, TASOR, TDRD10, TDRD9, TIGD6, TKTL1, TMCO4, TMEM115, TMEM132C, TP53TG3, TP53TG3B, TREML2, TRIM17, TTLL7, UIMC1, UQCRFS1, URI1, WDTC1, YPEL4, ZBTB9, ZDHHC15, ZNF347, ZNF674, ZNF879, ZYG11A

Column: ijbsv14p0833s1.xlsx-proliferative-promodule5
Caption: Table S1  Click here for additional data file
Genes (181): ADAM12, ADAMTS2, ADARB1, AEBP1, AGTR1, AKT3, ANGPTL2, ANOS1, ANTXR1, APBA2, ASPN, BGN, BICC1, BNC2, BTBD19, C1QTNF5, CALHM5, CAVIN1, CCDC8, CCDC80, CCL2, CCN1, CCN4, CD99, CDH11, CDH2, CDK14, CERCAM, CLEC11A, CLIP3, CLMP, CNN3, COL10A1, COL11A1, COL12A1, COL1A1, COL1A2, COL3A1, COL5A1, COL5A2, COL6A2, COL6A3, COL8A2, COLEC12, COPZ2, COX7A1, CPXM1, CPZ, CST1, CST4, CTHRC1, CTSK, DCLK2, DCN, DDR2, DOLPP1, DPYSL3, DZIP1, EFEMP2, EMILIN1, ENOX1, EPDR1, F13A1, FADS2, FAP, FBLN2, FBN1, FBXO32, FIBIN, FNDC1, FSTL1, FZD1, GALNT15, GAS1, GAS7, GFPT2, GJA1, GLIS2, GLRB, GLT8D2, GPC6, GPX8, GXYLT2, HTRA3, IGFBP6, ISLR, ITGA11, ITGBL1, KIAA1755, LMCD1, LOX, LOXL1, LTBP2, LUM, MAP1A, MAS1L, MFAP2, MFAP5, MFRP, MMP14, MOSPD2, MOXD1, MPDZ, MXRA5, MXRA7, MXRA8, MYH10, NID2, NNMT, NOX4, NUAK1, OLFML1, OLFML2B, ORC2, P3H1, PCBP3, PCOLCE, PDGFRL, PDPN, PHLDB1, PLOD2, PLPP4, PLXDC2, PMP22, PODNL1, POGLUT2, POSTN, PRKD1, PRRX1, PXDN, RAB31, RARRES2, RCN3, RECK, RGS16, RGS4, RNF175, ROR2, RUFY1, RUFY3, SCARF2, SEPTIN11, SERPINE1, SERPINF1, SERPINH1, SFRP2, SFRP4, SGCD, SLC5A9, SLFNL1, SMIM3, SOCS5, SPARC, SPOCK1, SPON2, SRPX2, SUGCT, SULF1, SYNDIG1, TENM4, THBS2, THY1, TIMP1, TIMP3, TMEM200A, TMEM45A, TNFSF4, TRPC1, TSHZ3, TUBA1A, TWIST1, UBE2QL1, UNC5B, VCAN, VEGFC, VGLL3, WDR86, WNT2, XYLT1, ZNF436, ZNF469

Column: ijbsv14p0833s1.xlsx-proliferative-promodule6
Caption: Table S1  Click here for additional data file
Genes (147): A2ML1, ANXA8, ANXA8L1, APOA2, AQP3, ARL4D, BBOX1, BNC1, C17orf78, CABLES2, CAPN14, CAPNS2, CERS3, CHST9, CIMAP2, CLCA2, CLCA4, CNFN, COPG2, COX19, CRCT1, CRISP2, CRISP3, CRNN, CSTA, CWH43, CYP2W1, CYSRT1, DLX4, DOCK3, DRD1, DSC3, EMC4, ENDOU, F7, FAT2, GABRA4, GABRB1, GBP6, GJB6, GPC5, GPR19, GRHL3, GTF3A, IL19, IL36G, IVL, KIF16B, KLK12, KLK13, KNG1, KRT13, KRT14, KRT15, KRT16, KRT24, KRT4, KRT5, KRT6A, KRT6B, KRT6C, KRT78, KRTAP21-1, KRTAP3-1, KRTDAP, LGALS14, LGALS7, LGALS7B, LGTN, LNX2, LRRTM4, LY6D, LY6G6D, LYNX1, MAB21L4, MAL, MALRD1, MTIF3, MYH4, NCKAP5, NDP, NKAIN2, NLRP11, NME5, NMNAT3, PAGE4, PAX9, PCDHA2, PCDHB7, PCP4, PDCD6, PHF14, PKP1, PMFBP1, PNLIPRP3, POFUT1, POMP, PRSS27, RBM24, RETNLB, RHCG, RNF6, RPL21, S100A2, SACK1C, SBSN, SCGB3A1, SERPINB11, SERPINB13, SERPINB3, SERPINB4, SLC12A6, SLC2A8, SLITRK6, SLURP1, SMTNL2, SP8, SPINK5, SPIRE2, SPRR1A, SPRR1B, SPRR2B, SPRR3, SPTLC3, SULT2B1, SYT1, TAS2R10, TGM1, TGM3, TMEM170B, TMEM79, TMPRSS11B, TMPRSS11D, TMPRSS11E, TP53AIP1, TRIM58, TRPM6, UPK1B, USP12, WDPCP, ZBTB5, ZFC3H1, ZNF563, ZNF616, ZNF750, ZSCAN12, ZSCAN30

Column: ijbsv14p0833s1.xlsx-proliferative-promodule7
Caption: Table S1  Click here for additional data file
Genes (145): ABCB6, ACAD10, ACAP1, ADGRD2, AIRE, AKAP8L, AKT1S1, AMELY, ANKRD30A, APC2, APOA4, ARMC5, ASMT, ASPDH, ATF7, BCL2L10, CACNA1I, CARMIL3, CCDC71, CCDC85A, CCKAR, CD1E, CFAP410, CHRNE, CHST8, CLCN1, CLDN11, CNPY4, COX6A2, CPLX2, CTU2, CYP11B2, DMPK, DNAH9, DUX1, DUX4, ENTREP3, EPN1, EPS8L1, EYS, FABP2, FABP7, FAM181B, FBXO44, FEM1B, FERMT1, FOXO4, FRMPD4, GDF2, GNB3, GPR162, H3-4, HAGHL, HAUS5, HMX1, HOXB3, HS3ST6, IL17RE, IL18BP, IL34, IL4I1, INO80B, IQCC, ITGB3, JSRP1, KCNA7, KCNC2, KCNG2, KCNH6, KHSRP, KPLCE, L1TD1, LHB, LOXHD1, LRRC46, LRRC74A, LTB4R2, MAST1, METTL5, MMP25, MYH14, MYH6, MYH7, NDUFAF6, NECTIN1, NEURL1, NOVA2, NPR1, NRIP2, NUTM2B, NUTM2F, PACSIN1, PARD6G, PCP2, PERM1, PICK1, PKD1, POU2F2, PRM2, PRPSAP2, PSD, PSKH1, PTMS, PYDC1, QDPR, RAB2A, RCE1, RCOR2, REM1, RNF151, SBF1, SGCA, SLC22A6, SLC24A4, SLC32A1, SLC39A8, SLC4A9, SNTB2, SRD5A2, SSC4D, SSC5D, SSTR2, ST3GAL3, STAR, SYT12, TCAP, TEKT5, TEX44, TFR2, TIGD5, TM9SF4, TMEM151A, TP53TG5, TRAPPC9, TRARG1, TTC38, TVP23B, UCN2, VGF, WNT6, WNT8B, ZFPM1, ZMYND10, ZNF646, ZSWIM4

Column: ijbsv14p0833s1.xlsx-proliferative-promodule8
Caption: Table S1  Click here for additional data file
Genes (110): ABCD3, ABHD17B, ACTR2, AHCTF1, API5, ARFGAP1, ARFIP1, ARHGAP5, ASPH, ASXL2, B3GALNT2, BCL2L2, BPNT1, BRCC3, C5orf22, CANT1, CAPRIN1, CDH1, CELF1, CLIC4, CLINT1, CNOT1, CNTROB, COG3, CRKL, CSNK1E, CTDNEP1, CTDSPL2, CTNNA1, CTNND1, CWF19L1, CXADR, CYB5R3, DCTN5, DDAH1, EDIL3, EDRF1, EHF, ELL, EPRS1, ESYT2, EXOC5, EZR, FBXO38, G3BP2, GNA13, GOLGA7, HIPK3, IPO8, KCTD20, KLF11, LANCL1, LIMD1, MAGI3, MAGOH, MAN1A2, MAPK1IP1L, MARCKS, MARF1, MATR3, MAX, MBNL1, MCL1, MED9, MRPL30, NFS1, NIPAL2, NSMAF, PACSIN2, PATZ1, PCNP, PDLIM5, PIK3C2A, PPP4R3A, PSENEN, RAB5A, RANBP2, RARS2, RBM10, RBM14, RETREG3, RHOA, SDE2, SENP7, SLC6A6, SMAD3, SNX19, SORT1, SOS2, SP1, SPRY4, SRSF11, STIP1, STX16, SYPL1, TFPI, TGFBR1, TGFBR2, TMEM39B, TSN, TXNIP, UBXN6, UTRN, UVSSA, XPO7, YTHDF3, ZBTB18, ZBTB2, ZBTB26, ZBTB33

Column: ijbsv14p0833s1.xlsx-proliferative-promodule9
Caption: Table S1  Click here for additional data file
Genes (106): ABL2, ADGRE1, AKAP3, ALDH2, ALG10, ANKRD1, ANKRD55, AP3S1, ARHGAP27, ASAP1, AXL, B4GALT5, BCAR3, C18orf54, C6orf15, CAV1, CCDC9B, CDA, CDC42EP3, CEP57L1, CHST6, CKMT1A, CKMT1B, CTNNA2, DAW1, DHRS2, DLX2, DMRTA2, DNER, DNTTIP1, DOCK5, DOCK9, ELK3, EPS8L3, FRAT2, GATA6, GRAMD2B, GUCA1A, GXYLT1, HTR1D, IDS, IFFO2, IFNE, IL1RAP, ITGA10, JCHAIN, KIAA1549L, KLHL42, KRT80, KRT81, LAMB3, LGALS4, LRRC8A, MAGEB2, MANSC1, MAPK9, MARCHF4, MOSMO, MROH1, MYBL1, NAV3, NIBAN2, NKX3-1, NOG, NRDC, NT5E, OLAH, PAEP, PDLIM1, PDLIM7, PEAR1, PIAS2, PIP5K1B, PORCN, PRR15L, PRSS22, RAB3B, RAD50, RAD52, RBMS2, RD3, RIMBP3, RIMBP3B, RIMBP3C, SH3TC2, SKIDA1, SLC25A37, SLC2A1, SLC38A2, SLC4A3, SLCO1B1, SMIM14, SMURF2, SPOCD1, STMN1, STMN3, STON1-GTF2A1L, THAP2, TINAGL1, TOX3, TSPAN8, UBA6, USH1C, WFDC10B, WNT10A, ZNF587

Column: ijbsv14p0833s1.xlsx-proliferative-promodule10
Caption: Table S1  Click here for additional data file
Genes (69): ARHGAP15, BTLA, C16orf54, CCR7, CD19, CD27, CD38, CD79A, CHST2, CPNE5, CXorf65, CYSLTR2, CYTIP, ENPP2, FCMR, FKBP11, FLT3, GCSAM, GPR183, GZMK, HERPUD1, IGK, IGL, IGLL5, IRF4, ITM2A, KDF1, LAX1, LY9, MAGEB6, MAP3K4, MEI1, MNAT1, NAGS, P2RX5, P2RY10, PIM2, PKHD1L1, PNOC, PNRC1, PPIL4, PPP1R16B, PPP1R26, PRKCB, RAB11FIP5, RASGRP2, RASSF5, SEMA4B, SIT1, SIX4, SLAMF1, SLAMF6, SLAMF7, SLC39A14, SLC43A2, SPAG4, SSR4, STAP1, STC1, TENT5C, TMEM156, TNFRSF17, TP53INP1, TRAM1, TXNDC15, UBE2J1, XBP1, ZC3H12D, ZCWPW2

Column: ijbsv14p0833s1.xlsx-proliferative-promodule11
Caption: Table S1  Click here for additional data file
Genes (71): AASDHPPT, ADAMTS6, AGK, ALPK3, ALX1, ATAD5, C14orf39, CA1, CATSPERT, CDH12, CDH19, CENPL, CEP44, CHTOP, DCAF13, DENND1B, DMRT3, DPP10, ERICH5, FBXO15, FGF12, FOXG1, GABRG1, GATAD2B, GLB1L, GLDN, GON4L, H2AJ, HAS1, HMX2, IFNA10, IFNA16, IZUMO2, MAB21L1, MDH1B, MOGAT1, NCAM2, NOVA1, NPY1R, NR5A2, ONECUT2, PCDHB8, PCSK7, PPFIA4, PRAC2, PRG4, PTGR3, RASSF9, RBM22, RDM1, REG3G, RIPK1, SGO1, SLC38A11, SLC51A, SLC6A15, SLC9B1, SPO11, SPOCK3, SQLE, TEX47, TMEFF2, TRAM1L1, VIP, YY1AP1, ZNF24, ZNF257, ZNF519, ZNF572, ZNF678, ZNF682

Column: ijbsv14p0833s1.xlsx-proliferative-promodule12
Caption: Table S1  Click here for additional data file
Genes (90): AFAP1L2, AHNAK2, ALOX12, ALS2, AP1AR, AP1S2, AP1S3, APLP2, ARSJ, B3GALT2, BMP5, BTG1, CALB1, CCDC190, CCDC34, CCDC82, CD163L1, CENPI, CGB5, CGB7, CNIH3, CNTNAP2, CRLF1, CSMD3, CYP27C1, DCBLD2, DCLK1, DDHD2, DDX42, DHRS9, DIO3, DIRAS3, ELF2, ENDOD1, EPHB6, FAM111B, FGF19, FGF3, FZD10, GRPR, HCN1, HMGA2, IGFL1, ITPRID2, KANK4, LRRTM1, MATN3, MLLT11, NAA15, NDUFC1, NGEF, NOAZFP, NOCT, NRIP3, P4HTM, PCNX2, PEG10, PF4V1, POPDC3, PRKAA2, PTHLH, RAB33B, RALA, RBP1, RDX, RGS17, RIMS2, RTKN2, SENP1, SERPIND1, SHC3, SHC4, SIGLEC15, SLC14A1, SLC2A12, SLC7A11, SLC7A4, SMOX, TANC2, TEAD1, TMEM169, TMEM65, TNFRSF11B, TRPV6, TSNARE1, TTC9, VASP, WDR72, WNT7B, ZBTB1

Column: ijbsv14p0833s1.xlsx-proliferative-promodule13
Caption: Table S1  Click here for additional data file
Genes (83): ACSL6, ACTL8, ADAM18, AMOT, ANKAR, APOBR, APOLD1, ATP12A, C1orf105, CAB39L, CALML5, CAMK1D, CCDC183, CCSER1, CDSN, CEL, CHST12, CPA6, CPB1, CRB2, CRYL1, CRYZ, CYP39A1, EEF1AKMT1, ENTREP2, FAM234A, FOXN1, GEMIN8, GPR15LG, GRM8, GSTO2, GTF3C6, HOXB9, IFT88, IL20, ILDR1, ITM2C, KIAA1210, KLK3, KRT31, KRT86, KRTAP2-2, KRTAP2-4, LCN15, LEF1, LGR6, MAB21L3, MICU2, MPHOSPH8, MRPL57, NALF1, NIPSNAP1, NTAN1, NXPE1, OR51E2, PARP4, PCCA, PGM3, PLCXD2, PLLP, PRDX6, PRR9, PSORS1C2, RAD51B, RIMBP2, RPTN, RUBCNL, S100A3, SAP18, SMAD9, SP140L, SPINK7, SRP19, SYN3, TDRD6, TG, TMPRSS13, WNK4, XKRX, XPO4, ZDHHC20, ZNF14, ZNF544

Column: ijbsv14p0833s1.xlsx-proliferative-promodule14
Caption: Table S1  Click here for additional data file
Genes (72): ANKRD40CL, ARMC2, ASTN1, AURKC, BRDT, CACNA2D3, CDKAL1, CELF6, CEP63, CFC1B, CHMP1B, CHST13, CSF3, CYP20A1, DDA1, EDN3, EID2, ELSPBP1, FES, FXYD2, GABBR2, GYG2, HOXD11, HP, HPR, IRX4, KCNK10, L3MBTL4, LIN28B, MAGEL2, MED29, MEIOB, MIEF1, MORN3, MYO18B, MYT1, NPFFR2, NPTXR, NRG3, OCA2, PAF1, PAK4, PIPOX, PLAAT5, PLEKHG4B, RBM38, RNF182, SCN9A, SLC7A10, SNPH, SOAT2, SSX2, SSX2B, SSX3, SULT1C4, SUPT5H, SV2B, TAFA1, TF, TIMM50, TMEM108, TMEM132D, TSPAN18, XAGE1A, XAGE1B, ZFP28, ZIC1, ZNF214, ZNF385C, ZNF578, ZNF662, ZNF827

Column: ijbsv14p0833s1.xlsx-proliferative-promodule15
Caption: Table S1  Click here for additional data file
Genes (64): AGXT, ALKBH3, ALPI, ARC, ARMC8, C19orf18, C8G, CAMKMT, CDH26, CELF5, DCDC2, DFFB, DZIP1L, EIF2B5, EPOR, ERN2, EXOC8, FBXW10, FGF20, FIGLA, GMPR, H2BC11, HS3ST5, IGSF11, KHDC1, LDLRAP1, LSG1, MLC1, MS4A8, MYOM1, NMNAT1, NR2F2, ODAD3, OR2B6, OR7D2, PPM1N, PRG2, PRSS33, RALYL, RAVER2, RTBDN, RTN2, S100A10, SCAF11, SCGN, SEC14L5, SIRT7, SLC1A7, SLC6A16, ST6GALNAC3, STK32B, TAAR1, TAFA2, THAP3, TIMM29, TMBIM4, TMEM52, TNPO1, TTLL11, UBE2U, WBP2NL, XXYLT1, ZFYVE9, ZNF77

Column: ijbsv14p0833s1.xlsx-proliferative-promodule16
Caption: Table S1  Click here for additional data file
Genes (61): ABCB1, ABHD6, ADH7, APOB, ATAD1, BMP2K, BTG3, CA4, CCDC89, CDHR1, CEACAM8, CILK1, CREB3L3, DUSP5, ERCC8, ERICH3, FBXO36, FFAR4, FOXD2, FSD2, FUT9, GALNT13, GCM2, LHCGR, LRP1B, LRRC39, MAGEB4, MARK1, MMP20, MOGAT3, MS4A15, MYH1, MYO16, NPY, ODF4, OR2L13, PAOX, PCDH8, PDILT, PGR, PLA2G12B, PPM1E, PPP1R3A, RIIAD1, RNFT2, SCNN1B, SHISAL1, SLC51B, SRSF12, STARD6, STOX1, SULT2A1, SYT3, TMEM150B, TNMD, TRIM72, TTC29, UGT2B17, UNC80, WDR49, XPNPEP2

Column: ijbsv14p0833s1.xlsx-proliferative-promodule17
Caption: Table S1  Click here for additional data file
Genes (156): ABRAXAS2, ACAD11, ACBD3, ACP1, AGFG1, AGGF1, AHCYL1, AKAP13, AP5M1, ARL4C, ARPC5, ATG2B, ATXN7L3B, BAGE3, BAGE4, BAGE5, BDP1, BLTP2, BMPR2, BRINP3, BRWD3, CBL, CCDC186, CCNC, CDC27, CDC42BPB, CEP57, CHD4, CLIP1, CREB1, CSAD, CSNK2A1, DAPK3, DCAF16, DENND11, DIS3L, DPPA4, EEA1, EFCAB6, EHBP1, EIF4G1, ETV6, FAF2, FAM193A, FANCM, FCHO2, FLVCR1, G2E3, GOLGA8A, GPAM, GPD2, GTF2A1, GTF2F1, HACD2, HADHA, HEATR1, HECTD1, HERC4, HINT3, HTATSF1, IKZF3, IL6ST, ILF3, ILRUN, IQGAP1, ITCH, JARID2, KIAA0319L, KLHDC10, KMT2A, KMT2C, KNL1, KNOP1, LPGAT1, LRP6, LRRC3B, LRRTM2, LSM12, MAP4, METTL16, MIA2, MIS18BP1, NAA16, NCOA2, NCOA6, NDUFS1, NFAT5, NFATC2IP, NFE2L2, NPIPB15, PDP1, PHACTR2, PHF20L1, PIKFYVE, PLEKHA2, PLXNA2, PPFIA1, PPIG, PPP1R10, PRDM2, PRKD3, PRPF6, PRRC1, PRRC2C, PSD3, PTBP3, RAD21, RALGAPA1, RFX7, RSPRY1, SCAMP1, SCYL2, SF3B1, SFSWAP, SH3PXD2A, SKI, SKIC3, SMAD5, SMARCC1, SMC1A, SMC5, SMG1, SMG7, SON, SPIN1, SPPL2B, SRGAP2, SRPRA, SRRM2, SSBP1, TFAM, THOC2, TM4SF18, TNPO2, TOP1, TOX4, TPR, TRAK2, TRIO, TTC3, TUBGCP2, UHMK1, UPF1, USP10, UTP20, VAPB, VPS13B, VTI1A, XIAP, ZBED6, ZBTB38, ZC3H11A, ZNF37A, ZNF641, ZNF677, ZNF766

Column: ijbsv14p0833s1.xlsx-proliferative-promodule18
Caption: Table S1  Click here for additional data file
Genes (68): ACTC1, ACTG2, ADAMTS1, ADGRB3, ANGPTL1, ANK2, AOC3, BHMT2, BOC, C1QTNF7, C7, CASQ2, CCL21, CNN1, CPE, CRYAB, CSRP1, DAAM2, DACT3, DES, ECRG4, FHL1, FILIP1, FNDC5, FXYD1, GEM, GHR, GPRASP1, GUCY1A1, GUCY1B1, HSPB8, IL33, INMT, ITGA8, KCNA5, KCNT2, KMT5A, LDB3, LHFPL6, LMOD1, MAPK10, MEIS1, MGP, MYH11, NFASC, OGN, PDZRN4, PLN, PRIMA1, RAB9B, RBPMS2, RCAN2, RERG, RGMA, RSPO2, SCRG1, SETBP1, SPARCL1, SUPT20H, SYNM, SYNPO2, TCEAL2, THBS4, TMEM100, TRPM3, TYRP1, VEGFD, WDR64

Column: ijbsv14p0833s1.xlsx-proliferative-promodule19
Caption: Table S1  Click here for additional data file
Genes (52): ADAD1, ADGRF3, AQP12A, AQP12B, BCL2L11, C11orf16, C19orf47, CACNG6, CAPN2, CCNP, CYP21A2, CYP2A7, FAM78B, GINS2, GLP1R, GOLGA6L1, GOLGA6L6, GPR12, IL36RN, KCTD18, KLC3, KRT7, LINGO3, LRRC43, MC2R, MLX, MPV17L, MRAP, MRGPRX4, MRI1, NTRK3, PANX2, PAPPA2, PECAM1, PIP, PPP1R27, PRODH2, PTH2, RTP3, SCN10A, SETD5, SLC30A3, SLC34A3, SMCR8, SPATA24, SPATA32, STOML1, THRB, TNNT3, TSSK3, UTS2R, XKR6

Column: ijbsv14p0833s1.xlsx-proliferative-promodule20
Caption: Table S1  Click here for additional data file
Genes (104): AARS2, ABCA4, ABCC10, ADGRF1, ADRA1B, AMBP, ANAPC11, BEND7, BICRAL, BYSL, C1orf53, C6orf132, C9orf43, CACNA1E, CDC5L, CFAP126, CNPY3, COL9A1, CUL7, CUL9, CX3CR1, DALRD3, DNAJB8, DNPH1, ERP27, FABP3, FAM168B, FCN3, FIMP1, FRS3, GABRD, GCG, GTPBP2, HEY2, HIGD1B, HSD17B14, IDUA, IL5, ITIH2, IZUMO1, KCNA10, KCNA4, KDM5B, KLC4, KLHDC3, KRT77, LGSN, LRFN5, LRRC73, MAD2L1BP, MAP2, MEA1, MED20, MGAT4B, MPIG6B, MRPL14, MRPL2, MRPS10, MRPS11, MRPS18A, MYL4, NT5DC2, OR2J2, PDC, PEX39, PEX6, PNPLA2, POLR1C, PPEF1, PPP2R5D, PRICKLE4, PRTN3, PYCR1, RASD2, RASGRP4, RPE65, RPL7L1, RRP36, RSPH3, S100G, SALL3, SEMA3F, SFTPA1, SHCBP1L, SIAE, SLC29A1, SLC35B2, SLC35F1, SLC6A3, SOX2, SUN3, SYCE1, TBCC, TJAP1, TMEM213, TMEM63B, TOMM6, TRIM63, TSSK6, TTC22, UFL1, XPO5, YIPF3, ZNF318

Column: ijbsv14p0833s1.xlsx-proliferative-promodule21
Caption: Table S1  Click here for additional data file
Genes (53): AFP, ALB, ANO3, ATP6V0A4, C5, CHGB, CLDN6, CLDN8, CLTRN, CPLANE1, DPPA2, FAM184B, FZD5, GABRA3, GC, HEATR3, IGF2BP1, INSL6, ITGA2B, KCNJ13, MAEL, MAGEA8, MBNL3, MEP1B, MGAM, MORC1, MUC15, MYNN, NAA11, NSG2, PPBP, PRLR, PSMA8, PYY, RRBP1, SFTPA2, SLC17A4, SLCO4C1, STAG3, SVOPL, SYTL5, TAF7L, TDRD1, TFPI2, TRIM43, TRIM43B, TSPYL6, TTR, TXK, UGT2B28, UPK2, UPK3A, VGLL1

Column: ijbsv14p0833s1.xlsx-proliferative-promodule22
Caption: Table S1  Click here for additional data file
Genes (53): ACTA2, AMOTL1, BARX1, C14orf132, CCN2, CNTNAP1, COL16A1, CRISPLD1, DACT1, EFEMP1, EML1, FAM229B, FBLN1, FERMT2, FGF7, FMOD, FXYD6, GADD45B, GAP43, GREM1, HAPLN1, HMCN1, HSD17B6, JAM3, LARP6, LRCH2, LRRC32, MRGPRF, MYL9, NAP1L3, NDN, PDLIM3, PEG3, PODN, PRICKLE2, PTGIS, RNF150, RSPO3, SERPINE2, SGCE, SLC24A3, SLIT2, SMOC2, SPON1, STON1, TAGLN, TGFB1I1, THBS3, TMEM200B, TMEM47, TPM2, ZCCHC24, ZNF503

Column: ijbsv14p0833s1.xlsx-proliferative-promodule23
Caption: Table S1  Click here for additional data file
Genes (46): ACLY, ANXA2, BCAS2, BLTP3B, BRSK2, CACNA2D4, CDPF1, CFAP300, CNNM1, CPED1, CSDE1, CYP24A1, DENND2C, DGUOK, EIF1, EXO5, GLRX3, GNG4, IGFBP1, IL12A, ITGB1BP1, KCMF1, KRTAP4-1, MED19, MMP8, MT-CO1, MTAP, NRAS, NRP2, NTSR1, NWD2, PMS2, POLR2D, PSORS1C1, QRICH1, RFFL, RWDD2B, SFR1, SLC43A3, SMC3, SYCP1, SYT13, TMEM18, TRIM33, ZDHHC5, ZNHIT2

Column: ijbsv14p0833s1.xlsx-proliferative-promodule24
Caption: Table S1  Click here for additional data file
Genes (40): ALPK1, AP2A1, ARHGEF1, ARPC1A, CCDC152, CMKLR2, CYP3A4, DAPP1, DDX59, DRC10, DYM, FAM161B, GTF2H3, HAUS2, IPMK, KLHL24, MBTD1, MFSD11, MTRF1L, NEK1, NGLY1, NUDCD2, ORAI2, OSBPL10, PRKAR2A, PRR11, QNG1, SLC35E1, SPG21, STEAP3, TMEM44, TRAIP, TSR1, UBQLN4, USP34, ZNF136, ZNF486, ZNF665, ZNF701, ZNF721

Column: ijbsv14p0833s1.xlsx-metabolic-metmodule2
Caption: Table S1  Click here for additional data file
Genes (416): AATF, ABHD15, ACAP3, ACAT2, ACMSD, ACOT8, ACSF2, ACTL8, ACTR3C, ACYP2, AFG2B, AGBL2, ALDOA, AMBRA1, AP1B1, APEH, ARHGEF39, ARL8A, ARRDC1, ASB6, ATAD2B, ATP5PD, ATP6V1G2, AURKAIP1, BAG4, BAHD1, BBS1, BCL7B, BLOC1S1, BRF2, BTBD2, BUD23, C12orf56, C19orf12, C19orf33, C1QTNF12, C6orf136, CABLES1, CALHM3, CALR, CAMK2G, CAMSAP3, CAPN1, CAPNS1, CATSPER2, CBLL1, CBX6, CC2D1B, CCDC137, CCDC9B, CCNL2, CDH12, CDK16, CDKN2A, CENPB, CEP43, CES4A, CFAP73, CFAP96, CHPF, CIZ1, CLEC2L, CLK2, CLSTN1, CNKSR1, CNOT11, CNOT12, COASY, COL9A1, COPZ2, COQ4, COX6B1, CRYBG2, CSAG2, CSAG3, CTAG1A, CTAG1B, CUL7, CYP2B6, CYREN, DAPK2, DBI, DCTN1, DDI2, DDOST, DDX51, DECR2, DENND1A, DEPDC5, DEXI, DFFB, DGAT2, DHX8, DNAAF4, DNAJC30, DNPH1, DPM3, ECH1, EFNB1, EIF2B1, ELF4, ELMO3, EN1, ENAH, EPHB1, EPS8L3, ERC1, ERLIN2, EVPLL, EXO5, F13B, F8A1, F8A2, F8A3, FAM110A, FAM117B, FAM120AOS, FAM219B, FAM234A, FBXO2, FHL1, FLOT2, FOXK2, FPGS, FXYD3, FXYD5, FZD3, GATAD2B, GATD1, GCLM, GHDC, GLYCTK, GNAS, GOLGA6L4, GPATCH3, GPI, GPR158, GRB7, GSS, GTF3C2, GTPBP2, GTSF1, GYPC, H2AC6, HDAC1, HDAC6, HEBP2, HGS, HNRNPLL, HOXA1, HOXA2, HOXA5, HR, HSD17B10, HTT, IDI2, IFT25, IL17D, INO80B, INSR, INTS9, IRF6, KCNK6, KCTD3, KDF1, KIAA1549, KLC4, KLHDC4, KNSTRN, KRTAP4-4, KTI12, LCK, LDLRAP1, LGSN, LIG1, LIN28B, LLGL2, LMTK1, LONRF3, LPCAT4, LPIN2, LRIG2, LRRC1, LSM14A, LSR, MAD2L1BP, MAGEA11, MAGEA12, MAGEA2, MAGEA2B, MAGEA3, MAGEA4, MAGEA6, MAGEA9, MAGEA9B, MAP1LC3A, MAP7D1, MED15, MED18, METTL21C, MICB, MID1IP1, MIEN1, MMP15, MOGAT1, MOV10, MPST, MRPL14, MRPL2, MRPL4, MRPL49, MRPS18A, MRPS26, MTOR, MTSS2, MUC19, MYBBP1A, MYG1, MYH14, MYO18A, NAA40, NBR1, NCDN, NCOA5, NDUFC1, NFE2L1, NGRN, NIBAN2, NME1-NME2, NME2, NME4, NMT1, NQO2, NR1D1, NSDHL, NUCKS1, NUDC, NUMA1, OGDHL, OGFR, OOEP, P2RX4, P4HA1, PABIR3, PAQR7, PARVB, PASD1, PELI3, PEX19, PFDN6, PIGO, PIK3R4, PIPOX, PISD, PITPNM1, PLP2, PMF1, PMVK, PNLDC1, PNPLA3, POLDIP2, POLM, POLR2I, POP4, POU2AF3, PPCDC, PPDPF, PPP1R14C, PPP1R16A, PPP1R3D, PPP2R5D, PRCC, PRKCD, PRKCSH, PRMT2IP, PRR15L, PRR5, PRRG4, PRSS8, PRXL2B, PSMA4, PSMD3, PSMD8, PTDSS1, PTGES2, PTK2, PTK6, QPRT, RAB11A, RAB1B, RAB5C, RAB6B, RASGEF1B, RBM15B, RBM42, RFNG, RGS10, RIDA, RITA1, RNF187, RNF220, RPL7L1, RSPH1, RSPO4, RTL10, SACK1A, SCAMP2, SCAMP5, SCAND1, SCARB1, SCCPDH, SDAD1, SDHC, SDR42E1, SELENON, SERP1, SF3A3, SH2D3A, SHMT1, SIGLEC1, SIPA1L3, SLC18B1, SLC25A1, SLC25A10, SLC25A45, SLC27A4, SLC30A10, SLC33A2, SLC35F2, SLC35H1, SLC9B2, SMAGP, SNAPC5, SNRPA1, SNX11, SOX12, SP8, SPACA6, SPATA2, SPINT2, SPRYD4, SRD5A3, SRP14, SSX1, SSX4, SSX4B, STAT6, STIL, STK31, STN1, STPG1, STRIP1, SUPT5H, SWI5, SYDE2, TDRD1, TEAD3, TF, TFAP2C, TFAP2E, TFDP2, THBD, TJAP1, TJP3, TLN1, TMEM14A, TMEM184A, TMEM213, TMEM223, TMEM237, TMEM250, TMEM62, TMEM63B, TRAF4, TRD, TRIP4, TRIR, TRUB2, TSBP1, TTPAL, UBA2, UBE2A, UCKL1, UPF2, UQCRH, USB1, USF2, UTRN, VPS37B, WDR18, WWC3, YBX2, YES1, YIPF3, ZBTB48, ZC3H12A, ZC3H7A, ZFP82, ZFTRAF1, ZIC1, ZMYM1, ZNF114, ZNF383, ZNF416, ZNF468, ZNF506, ZNF513, ZNF574, ZNF576, ZNF584, ZNF592, ZNF609, ZNF616, ZNF789, ZSWIM5, ZYG11A

Column: ijbsv14p0833s1.xlsx-metabolic-metmodule3
Caption: Table S1  Click here for additional data file
Genes (390): AASDHPPT, ABRAXAS2, ACBD3, ACLY, ACOT9, ACTR3, ADAMTS16, ADGRL1, ADORA2A, AGFG1, AGPS, AIDA, AKIP1, AKR1A1, ALG2, ANXA3, ANXA5, AP1AR, APEX1, ARL1, ARL6IP5, ARPP19, ARSI, ASH2L, ATP2B1, B3GALT6, B3GNT9, B4GALT4, B9D2, BAMBI, BCAS2, BLOC1S4, C11orf24, C14orf119, C16orf86, C3orf52, CACNA1D, CAPN14, CAPZB, CBFB, CCDC117, CD5L, CDC14C, CDC16, CDC50A, CEP112, CEP170B, CFLAR, CGGBP1, CHAMP1, CHMP4A, CHORDC1, CIAO3, CIRSR, CLSTN2, COCH, COG3, COPB2, COPRS, COQ6, CPD, CPNE8, CRAT, CREB3, CTCF, CXCL1, CXCL10, CXCL9, CYBC1, CYP2S1, CYTH1, DAD1, DAP, DCTN3, DCTN5, DCUN1D5, DDX19B, DDX20, DEDD, DHTKD1, DHX40, DKK1, DLG1, DNAAF19, DNAJC18, DND1, DYRK2, ECHDC1, ECI1, EDC4, EEF1E1, EGFL7, EHF, EIF1B, EIF2B4, EIF4A2, EIF4E2, ELOB, EMP2, ENTPD1, EOLA1, EOLA2, EVX1, FASTKD3, FBXO28, FBXO31, FBXO45, FGFR3, FMNL2, FNIP2, FUBP1, FUT2, G3BP1, GALK2, GALNT3, GALNT4, GALNT7, GAR1, GASK1B, GCC1, GDAP2, GEMIN7, GET1, GNAI3, GNPNAT1, GNPTG, GOLGA5, GOLPH3, GORASP2, GPN1, GPR162, GPX4, GRK7, GTF2B, HAPSTR1, HDAC8, HDDC2, HDIP1, HMGCS1, HMGN1, HMGN4, HPS1, HPS6, HSP90AA1, HUWE1, IDI1, IFI27L1, ILK, INPP5F, IQCK, IRF7, ITGB1BP1, JAK1, KBTBD3, KCNK16, KCNK5, KCTD10, KDM6A, KIF26A, KIF7, KLC1, LAMTOR3, LCMT1, LDB3, LIMK2, LMBR1L, LMNB1, LRRC37A, LRRC37A2, LTK, LURAP1L, LYRM4, MAGEL2, MC4R, MED17, MED19, MEST, METTL9, MFN1, MFSD6, MIA3, MINDY2, MMADHC, MMGT1, MOB4, MOSPD1, MPHOSPH9, MRFAP1L1, MRPL24, MTCL1, MYADM, MYDGF, NAE1, NARF, NAXE, NCBP2, NCK1, NEDD8, NET1, NETO2, NGDN, NIP7, NIPBL, NOB1, NOL11, NQO1, NRAS, NSD1, NSD3, NSUN2, NSUN3, NT5C2, NUB1, NUCLEOLIN, NUDT21, NUMBL, NUP160, NUP35, NUP62, NUTM2B, OAS1, OPRM1, ORMDL2, OST4, PAFAH1B3, PCDHA1, PCDHA10, PCDHA11, PCDHA12, PCDHA13, PCDHA3, PCDHA4, PCDHA5, PCDHA6, PCDHA7, PCDHA8, PCDHAC2, PDCD5, PDCL3, PDE12, PIGS, PIGX, PIK3C2A, PIK3CA, PIP4P1, PKP4, PLAAT3, PLEKHM1, PLLP, PLTP, POC1B, POLD4, POLG2, POLR1H, POLR3E, POLR3K, PPM1D, PPP4R3A, PRDX2, PRKRA, PRMT2, PRSS16, PSENEN, PSMA6, PSMB5, PTBP1, PTEN, PTER, PUS7L, RAB21, RAB3GAP1, RAB5A, RABGGTB, RANBP2, RAP2B, RETREG1, RNF13, RNF4, RNPEPL1, RO60, ROM1, RP9, RPL10L, RPL37A, RPL41, RPLP1, RPS13, RPS19, RPS4X, RPS8, RPUSD1, RRN3, RSRC1, RTEL1, SARNP, SCOC, SERINC1, SETD6, SFXN4, SGPP1, SHB, SIAH1, SIAH2, SIKE1, SIRT7, SIX5, SLC25A51, SLC34A2, SLC35A1, SLC35D1, SLC35G4, SLC35G5, SLC41A2, SLC4A5, SLC61A1, SLC71A1, SMC6, SNAP29, SNAPIN, SNRPD3, SNTA1, SNU13, SNX22, SORL1, SPECC1L, SRP9, SRSF8, SS18L2, SSR3, STOM, STX18, SUMO3, SUPT16H, SUPT4H1, SUPV3L1, SYNGR2, TANGO2, TBCC, TBL1Y, TCEAL8, TDRD12, TEN1, TFF3, TFPT, TGFBR1, TGM5, THAP11, TIMM10B, TM9SF1, TMEM11, TMEM192, TNFSF15, TOMM70, TOX3, TOX4, TPRN, TRIM16, TRIM59, TSEN34, TTC5, TUSC2, UAP1, UBE2H, UBE2Z, UBFD1, UNC93B1, USP33, UTP18, VAPA, VIPR2, VSTM2L, WDR27, WDR75, XRCC5, YAP1, YME1L1, YWHAH, YY1, ZC3H15, ZC3H8, ZFR, ZNF146, ZNF263, ZNF320, ZNF322, ZNF367, ZNF45, ZNF462, ZNF510, ZNF557
